Paper: PMC9296070 (part 2 of 21)
Source: Rummagene, which extracts columns of genes from supplementary tables. Genes are given as human symbols even where the study used another organism, and not in the table's order.

Column: cd-21-0291_supplementary_table_3_suppst3.xlsx-BrMET024-3-Ensembl_Gene_ID
Caption: Click here for additional data file
Genes (217): WASHC2A, SPAG9, LRCH3, RAG2, DDX25, MED12L, SERPINA3, TAAR2, SLFNL1, TGFBI, ADRB1, BTN3A2, CCM2L, CCIN, SLC27A6, TRAPPC8, HMCN1, NCAN, SPOUT1, NID2, LSS, FXR1, DYNC1H1, HCN1, SLITRK5, HOXB13, ZFR, HIPK2, SLC2A3, RRP8, TIMD4, ITGB1, CASKIN2, FANCD2, WDR17, C12orf43, DCAF1, RNF10, SLC25A20, MYO1E, APBB1, HEPH, ERAL1, IFT80, MRTFB, ALKAL2, ARID1B, SNX18, CLTC, UBE4B, FBXO24, ZZEF1, GPR6, MYLK, ABCB11, ITIH1, CAMK1D, ITGAM, ELAPOR1, GRIK1, RIPK2, ABCA10, MAD1L1, TOMM20, RIMBP3, SGCZ, TMUB2, TMEM263, PITRM1, RCOR1, PNO1, PCIF1, SPRYD3, LBP, IPO13, CATSPERE, NTRK3, RNFT1, CNPY4, TJP3, PHKB, RNF31, SYT9, GANAB, CLHC1, PLA2G12A, HERC3, AMMECR1L, HERPUD2, SI, SNX20, LAMA5, RNF213, RBFOX1, NOS1AP, RFX7, MAPK6, CCNB3, CD1E, NXF2, WDR72, VPS35L, SPTBN4, SLC10A5, CR1, TMEM156, ALDH1L1, SMG8, KRTCAP2, OR52B6, PPP1R10, EFNA2, EDEM3, SLC39A11, PLCE1, SLC8A3, NUP214, IL17RC, METTL27, CEBPA, GHRHR, KIR2DL3, MST1R, KIF20B, AHCTF1, DCST2, ARHGAP19, DXO, ARPC4, C1QL1, CHEK2, HIC2, LAS1L, UGGT1, MICALL1, NPC1L1, TAFAZZIN, NSUN3, CPXM2, ADGRF1, PHACTR2, WDR54, IKZF3, RGPD8, OR10T2, POLA1, ARPC1A, OR2M2, FRMPD2, CD300LF, GATA3, BBS4, TRAPPC14, CDYL2, CDC7, MSMP, TLL1, MYBPC1, NGDN, TEKT4, MALT1, KIAA1549L, PYCR3, MMP24, PLCB4, ABCB8, KIF13B, CA8, EFHC2, PRICKLE4, ARAP3, TSPAN6, TPRA1, LY86, SLIT3, CDHR2, LRRTM1, ZFP37, ALPI, SLC22A6, SERPINA9, ATAD3A, H2AC20, TTC27, PLXNA1, NBEAL2, KCNQ2, CNGB3, ARFGEF1, KIAA1328, LRRC23, GIT2, SENP7, OR5A1, TINAGL1, TECRL, CDH23, SLC45A3, U2AF1L4, CHRNB2, SLC60A2, E2F3, ZP2, FBXW11, ZNF713, MIA3, DPYSL4, BRI3, GMPS, EXOC4, FBN1, NXF2B, POGZ, COX8A, CCAR1, MXRA7, PUDP

Column: cd-21-0291_supplementary_table_3_suppst3.xlsx-BrMET024-3-Gene_Name
Caption: Click here for additional data file
Genes (217): SERPINA9, ABCB11, DCST2, MSMP, PLCB4, POGZ, NID2, PITRM1, MMP24, POLA1, DDX25, SLC22A6, KIAA1549L, PHKB, FANCD2, TECRL, MICALL1, WASHC2A, SLC27A6, SNX20, ARHGAP19, SNX18, ADGRF1, CCAR1, RCOR1, UBE4B, HIC2, EDEM3, HMCN1, GANAB, CCIN, TJP3, E2F3, TIMD4, RNF213, LRRC23, HERPUD2, RGPD8, DPYSL4, CCNB3, PUDP, ARFGEF1, TSPAN6, KIF20B, U2AF1L4, NXF2B, CDHR2, RNF31, SPOUT1, IFT80, SLC8A3, ALKAL2, METTL27, HIPK2, PLCE1, NOS1AP, ALDH1L1, ARAP3, TINAGL1, SYT9, VPS35L, SLC45A3, ITGB1, CPXM2, CDYL2, APBB1, CD300LF, ADRB1, NPC1L1, HERC3, MXRA7, SLC10A5, ERAL1, CASKIN2, ARID1B, KIR2DL3, DYNC1H1, FXR1, CDH23, SLITRK5, NGDN, LSS, MALT1, LY86, KCNQ2, PRICKLE4, LRRTM1, MAPK6, ARPC1A, RNF10, GATA3, TMUB2, GMPS, CD1E, NUP214, LAMA5, SLC2A3, SLFNL1, H2AC20, ZP2, ZZEF1, ATAD3A, SPAG9, CNPY4, CNGB3, MYO1E, CHRNB2, LRCH3, SI, AMMECR1L, NCAN, FBXW11, GPR6, BTN3A2, PHACTR2, BBS4, MIA3, OR5A1, IL17RC, SPRYD3, MRTFB, TOMM20, MYLK, MST1R, PNO1, IKZF3, ZFP37, KRTCAP2, MYBPC1, PLA2G12A, DXO, ZNF713, TRAPPC14, ITIH1, H3C2, CLTC, FRMPD2, NSUN3, RIMBP3, ELAPOR1, KIF13B, ITGAM, MAD1L1, CAMK1D, C12orf43, MED12L, TRAPPC8, CLHC1, SLIT3, IPO13, SLC25A20, SERPINA3, GHRHR, TMEM156, ARPC4, SENP7, CCM2L, TPRA1, CA8, PLXNA1, OR2M2, GIT2, CHEK2, HCN1, TEKT4, ZFR, ALPI, UGGT1, SLC60A2, SMG8, WDR17, OR52B6, WDR54, ABCA10, CR1, NTRK3, COX8A, RFX7, FBXO24, EFNA2, TTC27, RAG2, TGFBI, FBN1, RNFT1, RRP8, CDC7, ABCB8, WDR72, OR10T2, PCIF1, RIPK2, LAS1L, DCAF1, KIAA1328, HEPH, SGCZ, RBFOX1, CEBPA, BRI3, LBP, C1QL1, SLC39A11, CATSPERE, AHCTF1, TMEM263, TAAR2, EXOC4, HOXB13, TLL1, SPTBN4, PPP1R10, EFHC2, NXF2, PYCR3, GRIK1, NBEAL2

Column: cd-21-0291_supplementary_table_3_suppst3.xlsx-BrMET025-1-Ensembl_Gene_ID; cd-21-0291_supplementary_table_3_suppst3.xlsx-BrMET025-1-Gene_Name
Caption: Click here for additional data file
Genes (124): GUF1, FOXI2, MYBPC2, SQSTM1, OR51I2, OR2G3, RUBCNL, ZNF431, OR51B5, TBC1D3I, CHRNB2, POLQ, MAP3K8, NCOA3, SHOX2, CSMD1, PTGS1, OR5F1, C6orf118, ARID2, WRN, ZNF831, DENND2B, MAGEB10, ZNF804A, GRIA4, OR1E1, TAS2R3, PRAMEF1, SETX, GMEB1, GPR162, ANO5, MAGED2, RYR2, ARL5B, VWC2, PLXNB1, ARID1A, PTPRD, APOB, PER3, SPANXD, VWA3A, FBXL17, DST, CEP164, DIDO1, FBXL7, ITGB8, RAD21L1, TMEM72, MYOM2, CPAMD8, TPTE, GJB5, REL, OR52D1, TGOLN2, ARHGEF5, OR9Q2, RABGAP1L, LBP, PITPNM2, MMD2, VPS13B, EYS, URB2, HUWE1, DPY19L2, RBFA, VWA8, RBL1, PREX1, KASH5, H1-2, PTAFR, KCNJ2, OR4Q3, NLRP11, OPRM1, FEZ2, DDX43, CA10, KHDRBS3, HSPG2, ZGRF1, AMZ1, PLEKHG2, ST8SIA3, OR14J1, CPXM2, UBE2U, PDCL, FHOD3, SLC10A5, NOS1, NOX4, CIDEC, DNMT3A, ZNF43, PKD1L1, RFC2, ANKRD42, IRGC, KIF13B, MYO1A, SCN2A, HAO2, AQP10, BAZ1A, WNK4, SCN7A, LIPI, RYR3, FAM47C, ZNF285, CCNA1, PHLPP2, GFRAL, MEIS1, SYNRG, OR5D14, DDIAS

Column: cd-21-0291_supplementary_table_3_suppst3.xlsx-BrMET025-2-Ensembl_Gene_ID; cd-21-0291_supplementary_table_3_suppst3.xlsx-BrMET025-2-Gene_Name
Caption: Click here for additional data file
Genes (123): GFRAL, TBC1D3I, SCN2A, MSN, KLHL22, CA10, ARHGAP4, SETX, CCDC138, BRWD3, HSPG2, PDCL, FAM120C, PJA1, MYOM2, FAM47C, MAGEB1, OR51B5, GPR162, OR5D14, C6orf118, TPTE, HUWE1, CHD6, RPL10, DDIAS, ARHGEF5, CHRNB2, OR14J1, ZNF43, CPXM2, DMD, WRN, ITGB8, KASH5, DST, RBIS, KHDRBS3, MAPK4, MAGED2, FER1L5, OPRM1, VWA8, MMD2, F8, EVL, PER3, PCDHB6, PRAMEF1, NOS1, UBE2U, RYR3, OR9Q2, ARID2, SCN7A, RIMS2, SYNE2, VPS13B, MARCHF10, APOB, RNF135, FRMPD4, PITPNM2, PTPRD, TGOLN2, CLEC5A, FOXI2, FBXL17, WNK4, RAD21L1, ST8SIA3, OR51I2, TMEM72, KIF13B, CCNA1, RFC2, COL4A5, ZNF285, RABGAP1L, CSMD1, MDGA2, SMS, AMZ1, OR2G3, LIPI, IRGC, CIDEC, NCOA3, VWC2, POLQ, OR5F1, PTGS1, RYR2, CEP164, ZGRF1, IQSEC2, DNMT3A, ANKRD42, FBXL7, GNL1, ZNF831, DPY19L2, SHOX2, GRIA4, DIDO1, PNPLA8, NOX4, VWA3A, ZNF804A, AQP10, URB2, SYNRG, LBP, TRAPPC5, PLEKHG2, JAG2, DENND2B, TAS2R3, NRK, BAZ1A, GUF1, FEZ2, BRS3

Column: cd-21-0291_supplementary_table_3_suppst3.xlsx-BrMET025-3-Ensembl_Gene_ID; cd-21-0291_supplementary_table_3_suppst3.xlsx-BrMET025-3-Gene_Name
Caption: Click here for additional data file
Genes (125): DDX54, FRMPD4, SYNE2, PTGS1, HUWE1, WRN, EVL, TBC1D3B, ST8SIA3, PITPNM2, POLQ, MDGA2, OR5F1, GNL1, TMEM72, IRGC, CPXM2, SCN2A, MAGED2, LBP, FOXI2, RFC2, SETX, NOX4, WNK4, VPS13B, OR2G3, RPL10, TGOLN2, APOB, CIDEC, RYR2, RIMS2, EPHB6, GFRAL, PNPLA8, OR51I2, FAM120C, KHDRBS3, CLMP, URB2, CEP164, DMD, ZGRF1, VWA8, FBXL7, MYOM2, GRIA4, RYR3, SHOX2, FEZ2, VWC2, MMD2, SKAP1, ARID2, GUF1, OR51B5, DST, TBC1D3I, MSN, ZNF804A, CCDC138, DENND2B, MAGEB1, IQSEC2, PTPRD, KNTC1, PER3, OR14J1, SYNRG, AMZ1, RAD21L1, ZNF43, ANKRD42, ZNF285, KALRN, GABRA5, ADAMTS12, FAM47C, DIDO1, GPR162, NOS1, CA10, HSPG2, MARCHF10, CLEC5A, TPTE, DNMT3A, C6orf118, FBXL17, ITGB8, DDIAS, ARHGEF5, SCN7A, PLEKHG2, OR5D14, TRAPPC5, RAD9B, PCDHB6, ARHGAP4, LIPI, PRAMEF1, BAZ1A, DPY19L2, JAG2, KASH5, BRWD3, PJA1, PDCL, CCNA1, CHRNB2, NCOA3, KIF13B, F8, VWA3A, TAS2R3, C4orf54, RABGAP1L, ZNF831, UBE2U, OPRM1, NRK, MAPK4, OR9Q2, CSMD1

Column: cd-21-0291_supplementary_table_3_suppst3.xlsx-BrMET027-1-Ensembl_Gene_ID
Caption: Click here for additional data file
Genes (29): ACACA, NDUFA13, CYP4A22, PALS2, NLRP3, GPRC6A, OR8J1, GPATCH1, ITIH6, CYP4A11, GTF3C3, GREB1, ID1, FAT2, ALOX5, FXR1, DMRTC2, SDK1, SAMSN1, DNAH9, MC2R, PGLYRP4, SPEN, IFT80, HECW1, PTPRB, CNOT3, PI16, TG

Column: cd-21-0291_supplementary_table_3_suppst3.xlsx-BrMET027-1-Gene_Name
Caption: Click here for additional data file
Genes (28): FXR1, TG, DNAH9, DMRTC2, NDUFA13, CYP4A22, IFT80, SAMSN1, HECW1, PI16, GPATCH1, PGLYRP4, GPRC6A, ACACA, ALOX5, ID1, FAT2, GTF3C3, MC2R, CNOT3, OR8J1, CYP4A11, SDK1, SPEN, NLRP3, ITIH6, GREB1, PTPRB

Column: cd-21-0291_supplementary_table_3_suppst3.xlsx-BrMET027-2-Ensembl_Gene_ID
Caption: Click here for additional data file
Genes (33): PTPRB, ID1, MC2R, FAT2, DMRTC2, GRAMD1C, SPEN, GTF3C3, IFT80, FXR1, PCDH15, GPRC6A, NLRP3, ITIH6, TG, PSMB4, SDK1, HECW1, NDUFA13, TTC39B, ALOX5, PGLYRP4, ARHGAP15, CYP4A22, CNOT3, GPATCH1, PI16, SAMSN1, CYP4A11, ALG5, SLC35C1, PALS2, ACACA

Column: cd-21-0291_supplementary_table_3_suppst3.xlsx-BrMET027-2-Gene_Name
Caption: Click here for additional data file
Genes (32): GRAMD1C, TTC39B, CNOT3, SAMSN1, PI16, SLC35C1, NDUFA13, FAT2, HECW1, TG, GPATCH1, ALOX5, GTF3C3, CYP4A22, ITIH6, ALG5, SPEN, FXR1, NLRP3, PTPRB, ID1, CYP4A11, MC2R, PGLYRP4, ACACA, PSMB4, PCDH15, DMRTC2, SDK1, ARHGAP15, IFT80, GPRC6A

Column: cd-21-0291_supplementary_table_3_suppst3.xlsx-BrMET027-3-Ensembl_Gene_ID
Caption: Click here for additional data file
Genes (35): MC2R, GTF3C3, DMRTC2, PALS2, TG, SLC25A39, GPATCH1, BRAF, FXR1, ITIH6, SPATC1, HECW1, PTPRB, IFT80, SDK1, SPEN, CNOT3, ALOX5, PGLYRP4, PI16, KCNT1, PRAC1, ACACA, NKX6-2, NDUFA13, ADGRB1, SAMSN1, ERMN, FAT2, GPRC6A, PSMB4, CYP4A22, CYP4A11, ID1, NLRP3

Column: cd-21-0291_supplementary_table_3_suppst3.xlsx-BrMET027-3-Gene_Name
Caption: Click here for additional data file
Genes (34): MC2R, FXR1, ITIH6, SPATC1, GTF3C3, ID1, NLRP3, PRAC1, FAT2, GPATCH1, NKX6-2, ALOX5, KCNT1, CYP4A22, IFT80, ERMN, PI16, CYP4A11, SLC25A39, PTPRB, GPRC6A, NDUFA13, SAMSN1, PSMB4, TG, DMRTC2, PGLYRP4, SDK1, ADGRB1, CNOT3, BRAF, SPEN, HECW1, ACACA

Column: cd-21-0291_supplementary_table_3_suppst3.xlsx-BrMET028-1-Ensembl_Gene_ID
Caption: Click here for additional data file
Genes (81): LRP5, CYP39A1, USH2A, SYT9, MECOM, VPS4B, FRMD4A, MAP3K12, TVP23A, ECM2, CMIP, CNTRL, NHLRC3, XKR3, PNPLA1, FREM1, WFDC2, CHURC1, TMEM215, NLRP9, CDK4, ANAPC1, DENND2D, VPS13D, OR6C75, OR8A1, C1orf94, XPNPEP2, PRAMEF7, MUC17, KCNC4, PRIMPOL, KRT73, ATN1, SHC3, GARS1, NMNAT2, SPRY1, PLCH1, PPP2CB, OR2T3, C1R, TDRD10, OR4K1, KIRREL3, THRAP3, IGSF10, COL24A1, SIPA1, CSNK1E, PLEKHG5, CPLANE1, DSG3, CYFIP2, IFI44L, ASTN2, HOGA1, SURF4, MAGEC2, FIBCD1, ELAVL2, TULP1, AP4B1, C20orf203, GUCY1A2, PTPN22, ZZEF1, UBE2U, STRA8, ARRB2, ZZZ3, KRTAP10-2, CCDC120, DDOST, OR1D2, DYRK1A, CNTN6, OPALIN, CACNA1I, CEP350, PGLYRP4

Column: cd-21-0291_supplementary_table_3_suppst3.xlsx-BrMET028-1-Gene_Name
Caption: Click here for additional data file
Genes (79): FRMD4A, CSNK1E, C1orf94, WFDC2, XKR3, C20orf203, KRT73, VPS13D, OR1D2, GUCY1A2, KIRREL3, MAGEC2, SYT9, OR2T3, TMEM215, MECOM, ZZEF1, USH2A, KRTAP10-2, KCNC4, OR8A1, PLEKHG5, MUC17, DENND2D, FREM1, DSG3, PTPN22, VPS4B, CACNA1I, ANAPC1, DYRK1A, XPNPEP2, SPRY1, SIPA1, PLCH1, CMIP, MAP3K12, CNTN6, TDRD10, PRAMEF7, OPALIN, OR4K1, PGLYRP4, TULP1, ECM2, LRP5, PRIMPOL, UBE2U, CDK4, PPP2CB, SHC3, CCDC120, HOGA1, C1R, CPLANE1, ELAVL2, CHURC1, NLRP9, THRAP3, CYP39A1, IGSF10, CNTRL, SURF4, PNPLA1, DDOST, ARRB2, TVP23A, ATN1, IFI44L, STRA8, ASTN2, AP4B1, NMNAT2, FIBCD1, CEP350, CYFIP2, OR6C75, NHLRC3, COL24A1

Column: cd-21-0291_supplementary_table_3_suppst3.xlsx-BrMET028-2-Ensembl_Gene_ID
Caption: Click here for additional data file
Genes (79): ELAVL2, VPS13D, XPNPEP2, MAGEC2, KRT73, DENND2D, NHLRC3, WFDC2, TULP1, CMIP, THRAP3, CEP350, SHC3, CNTN6, CNTRL, USH2A, OPALIN, MECOM, MAP3K12, PPP2CB, PLCH1, ZZEF1, CHURC1, ASPN, DDOST, FBXW7, AP4B1, CACNA1I, OR6C75, FREM1, KCNC4, MUC17, PRAMEF7, IGSF10, SIPA1, ATN1, STRA8, C1orf94, ARRB2, DSG3, CYP39A1, GUCY1A2, CDK4, TMEM215, C20orf203, FIBCD1, UBE2U, CSNK1E, SURF4, KIRREL3, MZF1, IFI44L, TDRD10, OR4K1, SPRY1, COL24A1, ZZZ3, C1R, SYT9, PCDH11Y, OR1D2, NLRP9, PTPN22, CPLANE1, DYRK1A, ECM2, TVP23A, CCDC120, VPS4B, XKR3, NMNAT2, PNPLA1, LRP5, NRG3, GARS1, PGLYRP4, OR8A1, CYFIP2, ASTN2

Column: cd-21-0291_supplementary_table_3_suppst3.xlsx-BrMET028-2-Gene_Name
Caption: Click here for additional data file
Genes (77): PCDH11Y, CACNA1I, NLRP9, ASTN2, AP4B1, CNTN6, XKR3, CDK4, CHURC1, PPP2CB, CYP39A1, CMIP, SURF4, MECOM, TMEM215, XPNPEP2, C1orf94, CPLANE1, ELAVL2, OR1D2, FREM1, IGSF10, ATN1, NRG3, KIRREL3, PNPLA1, TVP23A, LRP5, SIPA1, THRAP3, OR8A1, KRT73, ARRB2, DENND2D, MAP3K12, NHLRC3, SYT9, SHC3, ASPN, KCNC4, C1R, PTPN22, PGLYRP4, C20orf203, MAGEC2, CCDC120, ZZEF1, GUCY1A2, FIBCD1, VPS13D, DDOST, STRA8, CNTRL, TDRD10, ECM2, CSNK1E, CEP350, DSG3, WFDC2, PRAMEF7, MUC17, OR4K1, COL24A1, NMNAT2, UBE2U, SPRY1, USH2A, FBXW7, PLCH1, DYRK1A, TULP1, MZF1, VPS4B, OR6C75, OPALIN, CYFIP2, IFI44L

Column: cd-21-0291_supplementary_table_3_suppst3.xlsx-BrMET028-3-Ensembl_Gene_ID
Caption: Click here for additional data file
Genes (79): ATN1, OR6C75, MUC17, DDOST, KRT73, MAP3K12, ASTN2, SURF4, AP4B1, KIRREL3, OR8A1, XKR3, OR1D2, NLRP9, CPLANE1, DGUOK, NMNAT2, LRP5, SGPL1, THRAP3, SHC3, CDH11, ARRB2, VPS4B, OPALIN, SPRY1, TDRD10, CEP290, OR4K1, TRIM52, TMEM215, SYT9, ZZEF1, XPNPEP2, PTPN22, CSNK1E, DENND2D, SFXN5, NHLRC3, SLC9A4, CDK4, MAGEC2, SIPA1, USH2A, CEP350, FIBCD1, ZZZ3, CYP39A1, ECM2, IFI44L, CYFIP2, FREM1, C1R, CMIP, PLCH1, TULP1, CNTRL, CDY2A, TVP23A, CNTN6, KCNC4, GUCY1A2, PNPLA1, CCDC120, PPP2CB, COL24A1, C20orf203, C1orf94, DSG3, VPS13D, CACNA1I, TPRN, DYRK1A, STRA8, WFDC2, POLR3B, MECOM, IGSF10, CHURC1

Column: cd-21-0291_supplementary_table_3_suppst3.xlsx-BrMET028-3-Gene_Name
Caption: Click here for additional data file
Genes (78): ECM2, MAP3K12, CEP350, OR6C75, FIBCD1, STRA8, KIRREL3, XKR3, TULP1, IFI44L, TDRD10, C1R, CMIP, MUC17, MECOM, TVP23A, NMNAT2, CYFIP2, TRIM52, SURF4, DYRK1A, SLC9A4, PLCH1, KCNC4, WFDC2, USH2A, SIPA1, CCDC120, OR1D2, DDOST, C1orf94, THRAP3, ARRB2, PNPLA1, NLRP9, SYT9, SGPL1, KRT73, CNTRL, SHC3, OPALIN, DGUOK, ATN1, ASTN2, MAGEC2, VPS13D, VPS4B, CSNK1E, SPRY1, CACNA1I, CDY2A, POLR3B, LRP5, XPNPEP2, TMEM215, CDK4, NHLRC3, CHURC1, GUCY1A2, IGSF10, CYP39A1, COL24A1, PTPN22, DSG3, SFXN5, AP4B1, C20orf203, OR8A1, ZZEF1, CPLANE1, CDH11, CEP290, TPRN, FREM1, OR4K1, PPP2CB, CNTN6, DENND2D

Column: cd-21-0291_supplementary_table_3_suppst3.xlsx-BrMET058-2-Ensembl_Gene_ID
Caption: Click here for additional data file
Genes (492): ZNF528, BNIP2, KIAA0753, BBX, PKP3, SLC4A10, MAGEB18, ZNF331, C4B, OR6P1, TCP11X2, SCN2A, FAM170A, MYO1F, OR9A4, PDZK1, LAP3, DPYD, MARCHF1, MCMDC2, GPR108, INPP4B, ZCCHC14, PRMT3, PEX11B, ZNF430, FAM78B, CPXCR1, RGS7, GRID2, RADX, TJP3, APAF1, OR2C3, CUX2, POLR3B, IL36G, LMO7, OR2T34, MED12, TAAR1, TRMT1L, OR10H4, SYNE2, PMFBP1, FAM13B, MRPS24, PCDHGB3, PCDH11Y, KRT25, UNC5D, HTR1E, ROS1, TTI2, ART1, C4A, ZNF655, OVCH1, CS, CRY2, CENPK, SNTG2, LUC7L, NR4A2, OR2W3, CD9, MTRR, DMD, CD33, PCDH19, ZNF479, ADCY1, UGT2B17, NLRP12, HSFX1, EIF3CL, MYO18B, TSC2, NPY2R, MUC7, F8A3, RGSL1, SPATA13, CBLN1, RAPGEF2, LRRC32, HOXB7, PLAUR, DNAH9, SAMD9, DPY19L1, OR8U1, TRMT61B, DACH2, CATSPER2, CNTNAP2, BMP8A, MMP21, ACOX3, PEX5, GLA, DSTYK, ALX3, MAML2, MYF5, GRIN2C, COIL, MYL7, NOP16, TAS2R38, UBR5, OR2T1, SEMA5A, TRPS1, ZNF10, GRM8, TCL1A, ZP2, PCDHB13, POTEI, GALNTL6, WDR47, KCNG1, ATP13A5, EGFR, SYT11, GRIK2, LANCL3, ARHGEF6, METRN, SPEF2, DNAH5, TMEM132D, NPIPB9, EIF4G3, NLRP7, GRIK1, BOD1L1, MRGPRX1, FBXO40, HSP90AA1, AICDA, MYO7B, LGMN, OAS1, RGPD2, ST18, SH3PXD2B, RTN1, CERCAM, ADAR, KHDRBS1, MAMLD1, DCUN1D4, ENOX2, CFAP92, SHANK1, NTRK3, FMNL3, SGCA, PRLHR, KCNT2, GRIK3, USH2A, LRRCC1, GP2, HOXA3, HSFX2, CYP4F3, SARS2, HDAC6, HERC6, OR51G1, MBNL2, OR2G3, ST3GAL1, CLIP2, EFCAB14, CPNE5, NOA1, DNAAF3, ABCA10, KRAS, DTNB, HADHA, NLGN3, IGSF9, TRPM4, TLR7, TECTA, ADGRA1, CRLF1, ATP1B4, TMPRSS5, L1CAM, EPHB4, DHX37, SACK1B, MOS, AP2B1, DISP3, KCNH6, DYNC1I2, CCL13, GDA, UTS2B, SNRNP40, SPTA1, SYT4, ESR1, NAF1, EXD2, ZNF157, HSPA13, TBX21, KCNQ4, WDR36, PTGR2, SH3TC2, CELF6, BLTP1, PRAMEF15, ITGA8, RSF1, ZFC3H1, MAGEB6, FOXL1, PIK3C2G, ALK, PTPRC, CACNA2D1, THBS2, CGB5, SYT10, NOS2, XIRP2, DLX6, TSPYL2, SERPINA1, RP1L1, ANKLE2, CCDC86, ASAP3, KIF4A, TESC, EMILIN1, MAST3, CHI3L1, LHFPL5, GJA5, ATXN2, OR51I2, ADGRL3, HAAO, GRIA1, TMTC1, PCDHA10, ZNF71, OR5P2, PZP, SBF1, RGPD1, ARMCX2, CDH4, ANKRD49, ZNF160, SERPINC1, NR0B1, CACNA1B, TAF1L, COLEC11, HS3ST2, STAB1, CAPRIN2, PAPPA2, EVC2, WNT5B, RXFP2, HEPH, PLG, IMPG1, BRWD3, MAPKAPK3, STXBP6, SLU7, CNGA3, CD1B, NANOG, MORC1, ADGRV1, CDH20, OR10J5, AFF2, FBXL7, AADACL2, NEXMIF, SOAT2, PKD2, CDK5RAP1, RLN3, BMP5, GALNT13, IARS1, LIMS1, DOCK7, CPLANE2, UGT2B4, CHM, MFSD12, NT5C2, JMJD8, PRC1, CTAGE1, C3orf70, MAGEC1, CR2, RASL11B, SMC1B, F13A1, SPEN, BCL11A, TRPV5, GFRA3, OR51L1, VPS53, ZBTB11, NAA15, HTR2C, LRRFIP1, PTPRN, DST, EDEM3, CFH, DPPA4, TSHZ3, MUC4, RGPD3, ADGRB2, BTBD2, NCR2, FANCI, PXDNL, OTUD7A, NLRP4, PLXNA3, CPS1, GCN1, STEEP1, DOCK6, COL21A1, REG1A, NOS3, POSTN, OR10Z1, TRPM2, CDS2, XPNPEP2, EIF3C, ADGRL2, KLHL34, RGPD4, OR8I2, KIAA1549L, CACNA1F, FEZ2, EED, POLR1A, SLC15A3, NAV3, MAP7D2, TUSC3, TRHDE, ZNF285, CRB1, ANK1, GRWD1, SLC38A12, DIS3, PRTG, AURKC, ATRX, SIGLEC8, PCDH11X, AKAP12, PLCD3, HHLA2, CBX8, CD47, HSD3B2, GCGR, ITGA10, KCNH5, RP1, MBTPS2, TM6SF2, POLQ, CYP11B2, B3GALT5, LY75, RIC8A, BBS5, ARSF, IL36RN, PCDHGA10, ATP13A2, PHPT1, TXLNG, REG3A, TSPAN12, FHOD3, RYR2, ARHGAP35, ACSS3, EP400, RAB3C, SYCP2L, TTC29, GLI1, NEB, REM1, MASP1, FAM234B, SPATA31A5, DYRK1B, GABRA3, GASK1B, EPHA6, NR2E1, CCDC110, ORC5, NMBR, OR1D2, SOX3, CREBRF, GARIN6, UCHL3, TRPM5, BRINP3, CD163, FBXO45, OR6K3, TGIF2LX, STAG3, CACNA1E, PCDH8, SOWAHD, TBC1D4, SMARCA2, UBE3C, OR2J3, DDR2, PLEC, KIFAP3, HUWE1, RNF212, RPGRIP1L, CXADR, HOXB13, WNK3, SMO, ZNF136, LRRN3, CAP2, CCL7, AP1M2, COPE, CLDN14, FAM47A, CNOT6, SAMD9L, CPNE8, SLC16A14, TCP11X1, TFR2, COLEC12, OR52I2, ADAM33, TMEM74, CXCR5, CA2, OR8K3, ZAN, MTOR, AEBP2, ZNF841, H2BC3, OR2B11, CLDN19, ADGRG7, OPTC, EYS, UGT2B15

Column: cd-21-0291_supplementary_table_3_suppst3.xlsx-BrMET058-2-Gene_Name
Caption: Click here for additional data file
Genes (495): HUWE1, HADHA, OR2C3, AEBP2, STXBP6, DPPA4, ZNF528, CNGA3, TSHZ3, PRTG, SPTA1, ZNF331, LRRFIP1, BLTP1, ORC5, MYO1F, CPS1, GRM8, TUSC3, BRWD3, RAPGEF2, OR2G3, ZNF136, LMO7, ARSF, SBF1, AICDA, SOX3, COL21A1, TAS2R38, RTN1, ENOX2, DSTYK, NMBR, TXLNG, EPHA6, LUC7L, COIL, COPE, OR9A4, OVCH1, JMJD8, MUC7, OR6K3, POLR3B, SYNE2, ALK, RNF212, SLC15A3, OR51G1, RGPD3, RAB3C, METRN, CD9, UGT2B15, NAA15, TBC1D4, ZNF71, MTOR, PTGR2, EYS, CYP4F3, GLA, GCN1, TSPYL2, MAST3, GRIK2, CDH20, OR2B11, CDK5RAP1, TCL1A, CS, FBXO40, TRPM2, ANKRD49, WNT5B, LANCL3, HTR2C, ZNF655, CHM, TRPM5, AP1M2, RIC8A, CCL7, MBNL2, EED, TCP11X2, KCNT2, ROS1, NOA1, WDR36, DNAAF3, GALNT13, LRRC32, ADGRL3, NR4A2, MFSD12, GRIA1, DOCK6, TSC2, EPHB4, EDEM3, DISP3, UBR5, SGCA, NAF1, ZFC3H1, F13A1, CGB5, FBXL7, ST3GAL1, OR2J3, KCNG1, KRAS, PTPRC, NAV3, MOS, XPNPEP2, DDR2, CELF6, GDA, HDAC6, CHI3L1, SIGLEC8, CD163, STAB1, EGFR, B3GALT5, CENPK, CCDC110, TRPS1, MYO7B, POTEI, DNAH5, FAM170A, MYF5, ARMCX2, ZNF841, CPNE5, CPNE8, DACH2, TTI2, MARCHF1, PLCD3, TGIF2LX, FOXL1, DYRK1B, DTNB, PLXNA3, FEZ2, PLAUR, OR8I2, ZNF160, GP2, ABCA10, ITGA8, IL36RN, TLR7, GLI1, PRLHR, CCL13, OR5P2, SCN2A, OR8K3, UTS2B, BMP8A, ZP2, AFF2, ATP1B4, ADAM33, PRC1, RASL11B, GJA5, OAS1, CBLN1, TECTA, NOP16, CNOT6, REM1, ART1, SHANK1, SNTG2, ST18, TCP11X1, SNRNP40, C4A, HSP90AA1, BOD1L1, UCHL3, FAM13B, CACNA1F, IGSF9, SLC4A10, RADX, FBXO45, NPIPB9, SPATA13, POLR1A, SERPINA1, TMTC1, MED12, RGPD1, DHX37, TMEM74, PCDH11X, KCNQ4, GRIN2C, MTRR, ATP13A2, CRY2, FHOD3, ADAR, NR0B1, TRPV5, EIF4G3, PZP, C3orf70, CCDC86, ADGRL2, KIAA0753, HS3ST2, OR8U1, BBS5, H2BC3, AP2B1, ADCY1, GABRA3, L1CAM, POLQ, TTC29, COLEC11, KIF4A, SLC38A12, EXD2, USH2A, IMPG1, PHPT1, TJP3, LY75, KLHL34, SERPINC1, RLN3, AADACL2, SPATS1, TRHDE, SH3TC2, FAM234B, EP400, HOXB7, EIF3C, PKP3, PLEC, TESC, CUX2, CR2, TBX21, ZNF157, CXCR5, SYCP2L, NLGN3, NEB, ALX3, OR10H4, KIAA1549L, BRINP3, IARS1, MAGEB6, NOS3, NT5C2, LRRN3, PDZK1, SOWAHD, RP1, PCDH11Y, SOAT2, ANKLE2, TAAR1, HHLA2, MAMLD1, BTBD2, AKAP12, UGT2B17, CRLF1, PLG, ZCCHC14, LGMN, PCDHB13, CACNA2D1, TSPAN12, RXFP2, ATRX, KRT25, BMP5, SMO, OTUD7A, OR10J5, CD33, SLU7, ZNF10, MYL7, ITGA10, CFH, SPEN, MRGPRX1, F8A2, OR6P1, ZNF479, NTRK3, MORC1, PIK3C2G, ZNF285, CFAP92, RYR2, GASK1B, HTR1E, MYO18B, RGS7, OR2T34, DLX6, APAF1, PTPRN, ADGRG7, SLC16A14, EVC2, PCDHGA10, WDR47, CACNA1E, IL36G, OR1D2, SPATA31A5, SACK1B, NANOG, CACNA1B, EMILIN1, GRIK1, COLEC12, SMC1B, CNTNAP2, MUC4, OR51I2, SYT4, C4B, MAGEB18, MAPKAPK3, LRRCC1, BBX, NPY2R, HOXB13, DNAH9, LHFPL5, ANK1, DYNC1I2, TRMT1L, PEX11B, AURKC, RPGRIP1L, SEMA5A, BNIP2, MRPS24, CERCAM, RGPD2, CLIP2, F8A1, RP1L1, CRB1, HEPH, GRID2, RGPD4, ESR1, FMNL3, WNK3, TRPM4, PCDH19, STAG3, VPS53, LAP3, PMFBP1, GFRA3, NLRP12, CDS2, HSFX2, DMD, ZNF430, PRMT3, MBTPS2, MASP1, SARS2, CATSPER2, GCGR, SYT11, KHDRBS1, ADGRV1, BCL11A, ACSS3, LIMS1, NEXMIF, GARIN6, NLRP4, SH3PXD2B, CA2, EIF3CL, MCMDC2, REG3A, CPXCR1, EFCAB14, ATP13A5, HSFX1, NLRP7, ADGRB2, DCUN1D4, HSPA13, CXADR, TM6SF2, OR2T1, NOS2, TFR2, ATXN2, PXDNL, TRMT61B, ZAN, NR2E1, PCDHGB3, ADGRA1, KCNH6, CAPRIN2, UNC5D, SMARCA2, CD1B, MAGEC1, CLDN14, MAP7D2, KCNH5, GPR108, HERC6, FANCI, DIS3, PEX5, GRIK3, OR10Z1, TMPRSS5, ASAP3, TMEM132D, SYT10, PAPPA2, CLDN19, HAAO, MAML2, UBE3C, GRWD1, XIRP2, TAF1L, ZBTB11, PRAMEF15, REG1A, DOCK7, CD47, CBX8, OR2W3, OPTC, DPYD, FAM47A, ARHGEF6, DPY19L1, CTAGE1, PKD2, CYP11B2, HOXA3, CREBRF, UGT2B4, ACOX3, NCR2, PCDH8, CPLANE2, INPP4B, DST, ARHGAP35, F8A3, RSF1, CAP2, RGSL1, STEEP1, POSTN, CDH4, FAM78B, HSD3B2, THBS2, PCDHA10, SAMD9L, SPEF2, OR51L1, MMP21, SAMD9, KIFAP3, OR52I2, GALNTL6

Column: cd-21-0291_supplementary_table_3_suppst3.xlsx-BrMET058-4-Ensembl_Gene_ID
Caption: Click here for additional data file
Genes (476): PLG, CCL7, KIFAP3, SOWAHD, PEX11B, ATP8B3, SYT4, AICDA, SACK1B, SPATA13, LRRN3, GABRA3, B3GALT5, STAG3, OR8U1, NAV3, ZNF331, PLEC, EYS, PCDH11X, CRY2, CACNA2D1, SOAT2, HSFX1, ADGRL2, PIK3C2G, TAF1L, ARSF, IARS1, RGSL1, TRHDE, GRM8, TSC2, DYRK1B, SEMA5A, KHDRBS1, BNIP2, LY75, DIS3, RP1L1, UBE3C, ARHGAP35, PLCD3, HTR1E, DTNB, DOCK7, ZNF285, ZP2, SYT10, NANOG, EMILIN1, LUC7L, VPS53, TMEM132D, SIGLEC8, ZNF430, OR2W3, SYT11, TTI2, EXD2, SNTG2, ATP13A5, GASK1B, MARCHF1, SLC16A14, JMJD8, EPHA6, GRIK2, TRPS1, MTOR, OR9A4, ACSS3, ADAR, CD163, HHLA2, CBLN1, RLN3, DLX6, TTC29, ZNF157, SMO, OTUD7A, BCL11A, MBTPS2, MRPS24, HERC6, DPYD, ARHGEF6, INPP4B, ROS1, SPEF2, ALK, NEXMIF, TM6SF2, USH2A, SMC1B, CA2, MCMDC2, WDR36, PKD2, TFR2, IL36G, SLU7, AADACL2, POLQ, RIC8A, SERPINA1, HUWE1, IMPG1, F13A1, OVCH1, STXBP6, RSF1, ADGRB2, CAP2, WDR47, RYR2, KCNH6, C4B, RP1, OR2T34, L1CAM, OPTC, MAGEB18, PCDHGB3, TMEM74, MYO1F, SNRNP40, SMARCA2, SOX3, KRT25, KCNG1, LRRCC1, FBXO40, CXADR, PLAUR, LMO7, TRPM4, TRPM5, UGT2B4, GJA5, ATXN2, REM1, SYNE2, RGPD4, STEEP1, TAS2R38, ZNF160, OR51G1, OR8I2, FAM170A, LRRFIP1, CNOT6, CRLF1, TXLNG, PCDHA10, FBXO45, CENPK, SH3TC2, CPLANE2, SGCA, COLEC12, RAPGEF2, PMFBP1, DSTYK, TJP3, OR2G3, NPY2R, POTEI, ADGRL3, MYO7B, PCDHGA10, COPE, AURKC, TECTA, PZP, CACNA1E, EIF4G3, PCDH8, ABCA10, TRMT1L, TSPAN12, NEB, FMNL3, LANCL3, PHPT1, SPTA1, NLGN3, CREBRF, CLDN19, EPHB4, METRN, STAB1, PRLHR, LIMS1, CFH, EP400, AEBP2, GRWD1, LRRC32, ORC5, OR2C3, NOP16, EDEM3, CHI3L1, DNAH9, TSPYL2, CLIP2, TAAR1, FOXL1, CNGA3, MAP7D2, MASP1, TESC, HOXB7, PDZK1, ZCCHC14, HSP90AA1, NAA15, PKP3, WNT5B, IL36RN, MTRR, MYL7, GFRA3, CNTNAP2, DOCK6, EFCAB14, CDH20, OR8K3, TMPRSS5, ADGRA1, CCDC110, ADAM33, ITGA10, CHM, DHX37, NOS3, ZNF841, PCDHA9, CYP11B2, MOS, MAMLD1, ITGA8, KCNH5, GRIA1, CPXCR1, SAMD9, ADGRG7, ATP13A2, DMD, POLR3B, ZNF528, ZFC3H1, ST18, KCNQ4, PLXNA3, EVC2, ASAP3, KIAA0753, TSHZ3, SERPINC1, CUX2, KIF4A, OR51I2, GRIK3, BOD1L1, CBX8, GALNTL6, AFF2, KIAA1549L, MAPKAPK3, FEZ2, THBS2, TMTC1, OR52I2, RAB3C, XIRP2, COLEC11, PTPRN, MUC4, BBS5, NCR2, OR51L1, KLHL34, SH3PXD2B, OR6K3, MFSD12, HOXB13, CACNA1B, GRIK1, CAPRIN2, RXFP2, DDR2, NMBR, CELF6, NR2E1, PCDHB13, DST, ZBTB11, POSTN, FANCI, RASL11B, TGIF2LX, FAM234B, PXDNL, KRAS, DNAH5, CXCR5, RTN1, OR2J3, OAS1, IGSF9, NLRP7, RPGRIP1L, GCN1, CDK5RAP1, MAGEC1, OR6P1, SCN2A, UGT2B17, MRGPRX1, BTBD2, HTR2C, ZNF10, GRID2, BLTP1, DPY19L1, HS3ST2, REG3A, MAST3, BRWD3, BBX, MVB12A, CRB1, PRTG, NR0B1, ZNF136, ZNF479, OR2T1, UBR5, CD33, HDAC6, TRPV5, CFAP92, MUC7, SLC15A3, ST3GAL1, MYF5, GLA, UCHL3, DNAAF3, NT5C2, POLR1A, RGPD3, CD9, CS, ATRX, ACOX3, SBF1, NTRK3, CDS2, PCDH11Y, TUSC3, CR2, MORC1, GRIN2C, MED12, PRC1, MMP21, C3orf70, XPNPEP2, TBC1D4, MAML2, PCDH19, RNF212, CD47, SHANK1, UNC5D, FHOD3, AP2B1, NAF1, ZNF71, EED, BMP5, APAF1, ATP1B4, GLI1, CDH4, DYNC1I2, HADHA, OR10Z1, CACNA1F, LHFPL5, AKAP12, SLC4A10, SPATA31A5, MAGEB6, NOA1, C4A, ZAN, SARS2, ANK1, OR1D2, RADX, ADGRV1, GDA, OR10J5, HAAO, OR5P2, LAP3, HOXA3, OR2B11, MYO18B, COIL, UTS2B, TLR7, LGMN, MBNL2, DCUN1D4, ANKRD49, GALNT13, TIAM2, AP1M2, HSD3B2, FAM78B, FAM47A, SLC38A12, ENOX2, DPPA4, CATSPER2, ANKLE2, GCGR, CPNE5, TRMT61B, TRPM2, TCL1A, ADCY1, REG1A, ART1, RGS7, WNK3, DACH2, CCDC86, BRINP3, CPS1, SPEN, DISP3, HEPH, CD1B, TBX21, CLDN14, SYCP2L, GP2, SAMD9L, FBXL7, PAPPA2, NLRP4, PEX5, CERCAM, COL21A1, NR4A2, GARIN6, OR10H4, CTAGE1, ZNF655, CYP4F3, NOS2, ALX3, FAM13B, ARMCX2, PRMT3, NLRP12, ESR1, H2BC3, PTGR2

Column: cd-21-0291_supplementary_table_3_suppst3.xlsx-BrMET058-4-Gene_Name
Caption: Click here for additional data file
Genes (477): CHI3L1, TRMT1L, AFF2, SACK1B, AICDA, HERC6, PTGR2, BLTP1, RSF1, SBF1, PAPPA2, LRRFIP1, C4A, ADGRB2, PCDH11X, TRPM4, CCDC110, CPNE5, MAGEB18, OR2T34, ST3GAL1, STAG3, ADGRL3, FAM170A, SAMD9, CPLANE2, RGS7, NLRP7, TTC29, ITGA10, OR52I2, XIRP2, RP1L1, BRWD3, AEBP2, CD163, BNIP2, UTS2B, GCGR, DNAH5, TRPV5, SYNE2, PCDH11Y, LGMN, KIF4A, RXFP2, CHM, TXLNG, CFAP92, INPP4B, GRIK2, PHPT1, RP1, ATP1B4, RGSL1, GASK1B, SPEF2, WDR47, ORC5, CFH, PKD2, CD33, HSD3B2, POLR1A, HOXB7, SNRNP40, DHX37, OR10J5, POSTN, EYS, FMNL3, MED12, SPEN, ASAP3, GABRA3, KRAS, RAPGEF2, LIMS1, SYCP2L, MYO1F, TSC2, OR51L1, ADAM33, NT5C2, COPE, SLU7, BBX, UGT2B4, NCR2, AKAP12, ALK, TSHZ3, KCNG1, SLC16A14, CACNA1F, TTI2, TGIF2LX, ST18, ZAN, PCDHGB3, NLRP4, WNT5B, KIAA1549L, TAS2R38, PDZK1, NR0B1, TM6SF2, BTBD2, EED, PLEC, FEZ2, ARHGAP35, TRPS1, TBC1D4, CD1B, OR10H4, ZNF430, OAS1, CBX8, NOP16, PRC1, ZFC3H1, F13A1, SPATS1, MCMDC2, PCDHB13, MYO7B, NAA15, HTR1E, SMARCA2, HADHA, DLX6, UNC5D, EXD2, CDH20, PMFBP1, ZNF136, MTOR, GRIN2C, RAB3C, CAPRIN2, IL36RN, ACSS3, NMBR, EIF4G3, PLCD3, OR10Z1, OR5P2, MYF5, DST, NLGN3, ITGA8, ZNF160, CUX2, TBX21, GRIK3, GRID2, COLEC11, ARMCX2, RPGRIP1L, STAB1, MYO18B, IARS1, DOCK6, NTRK3, CBLN1, EVC2, GJA5, POLR3B, HEPH, PCDH8, CREBRF, SLC38A12, BCL11A, C3orf70, ZNF841, SERPINA1, PRTG, OTUD7A, DIS3, RGPD4, CXADR, CPXCR1, DDR2, GCN1, ANKRD49, FANCI, CERCAM, GLA, ZP2, PRMT3, OR2W3, DPYD, GRIK1, REM1, TFR2, STXBP6, CACNA1B, MAML2, OR2C3, HTR2C, GRWD1, PLAUR, RYR2, CYP11B2, IMPG1, STEEP1, LRRC32, MRGPRX1, CRB1, SPATA31A5, PEX5, LUC7L, PCDHGA10, PLXNA3, NR2E1, CLDN14, TMPRSS5, SLC4A10, AP1M2, LHFPL5, SARS2, RADX, ATRX, PIK3C2G, NOA1, ZNF285, SLC15A3, MORC1, CRY2, ZNF157, TESC, C4B, ANK1, COIL, MTRR, ART1, UBR5, TMEM74, TRHDE, KCNH5, CNOT6, DYRK1B, CRLF1, EFCAB14, GFRA3, ESR1, ZCCHC14, AADACL2, OR9A4, TECTA, MASP1, SERPINC1, FBXO45, NEXMIF, BRINP3, FHOD3, MAPKAPK3, CDH4, OR51I2, EMILIN1, MFSD12, GLI1, UBE3C, COL21A1, CTAGE1, HHLA2, ADGRA1, OR8I2, NAV3, CENPK, ATXN2, RIC8A, ACOX3, GP2, PXDNL, TSPYL2, ADGRG7, RASL11B, SYT11, AURKC, PCDHA10, LAP3, ATP13A5, ATP13A2, FAM47A, RLN3, NOS2, MAST3, UCHL3, MAGEC1, MOS, CXCR5, BMP5, SPATA13, DNAAF3, CACNA1E, HAAO, DPPA4, SEMA5A, CPS1, KLHL34, IGSF9, DACH2, PTPRN, FAM13B, HDAC6, ZNF479, GALNTL6, SYT4, CNTNAP2, ARHGEF6, MUC7, ALX3, HSP90AA1, NAF1, CDS2, BBS5, MBNL2, COLEC12, NANOG, NPY2R, ADGRL2, CCDC86, ZNF655, EPHA6, CDK5RAP1, SH3TC2, DOCK7, ADCY1, REG1A, HS3ST2, ZNF71, DTNB, SAMD9L, TMTC1, POLQ, GRM8, KHDRBS1, LY75, NEB, PEX11B, IL36G, RGPD3, OR8U1, CLIP2, SMO, UGT2B17, MAP7D2, TAF1L, ZNF10, NLRP12, CAP2, MARCHF1, ROS1, CR2, MUC4, EDEM3, OR2B11, B3GALT5, OR8K3, OR2G3, FBXL7, TUSC3, GARIN6, OR6K3, LRRN3, METRN, CD47, VPS53, TAAR1, NR4A2, APAF1, NOS3, KRT25, WDR36, ZBTB11, GRIA1, DISP3, KCNH6, SOX3, PLG, HSFX1, WNK3, TRPM2, MBTPS2, CLDN19, OR6P1, ADGRV1, L1CAM, HOXB13, DCUN1D4, PZP, DNAH9, MAGEB6, LRRCC1, KIAA0753, OVCH1, ARSF, MVB12A, SYT10, CCL7, FOXL1, SOWAHD, EP400, ZNF331, TRMT61B, DMD, OR2T1, KIFAP3, GALNT13, REG3A, DSTYK, SOAT2, EPHB4, PCDHA9, DYNC1I2, CA2, LMO7, HOXA3, THBS2, SIGLEC8, AP2B1, CATSPER2, SCN2A, SNTG2, FBXO40, HUWE1, DPY19L1, OR2J3, H2BC3, SMC1B, TSPAN12, TIAM2, RTN1, SHANK1, MYL7, FAM234B, TRPM5, PRLHR, ANKLE2, MAMLD1, CS, MRPS24, ENOX2, BOD1L1, ABCA10, PKP3, PCDH19, OPTC, SGCA, ZNF528, CD9, TMEM132D, ADAR, OR1D2, SPTA1, TCL1A, FAM78B, RNF212, KCNQ4, OR51G1, ATP8B3, CACNA2D1, POTEI, CELF6, SH3PXD2B, XPNPEP2, CYP4F3, GDA, CNGA3, MMP21, USH2A, LANCL3, TLR7, TJP3, JMJD8

Column: cd-21-0291_supplementary_table_3_suppst3.xlsx-GBM018_Re-1-Ensembl_Gene_ID; cd-21-0291_supplementary_table_3_suppst3.xlsx-GBM018_Re-1-Gene_Name
Caption: Click here for additional data file
Genes (29): GDF10, DLGAP4, KLF14, LRP2, CACNA2D4, AGAP2, ZNF608, MGAT5B, COL1A2, ENTPD7, EPHB6, COQ9, HCN1, C1QTNF12, MLIP, EGFR, CCER1, VPS50, TCL1B, G0S2, GFUS, SOX1, LMX1A, ZSCAN5A, NCR1, CYP4F12, OR1I1, AOAH, FCN1
